Source: Rummagene, which extracts columns of genes from supplementary tables. Genes are given as human symbols even where the study used another organism, and not in the table's order.

Genes (344): A1CF, ACTN1, ACTN4, ADAR, ADARB1, ADARB2, ADD1, AGO2, AKAP8L, ANKHD1, APOBEC3F, APOBEC3H, ARCN1, ATP5F1C, ATXN2L, BAG4, BTF3, C14orf93, C1orf52, C2orf15, C4BPA, CACTIN, CCAR2, CCDC9, CD2BP2, CDK12, CELF3, CELF4, CELF5, CELF6, CFAP65, CISD2, CKAP4, CLK3, CNOT1, COL14A1, CPEB1, CPEB3, CPEB4, CPSF1, CSNK1E, CSTF2, CWC15, CWC25, DARS1, DCN, DDX17, DDX23, DDX31, DDX51, DHX16, DHX30, DHX32, DHX33, DHX34, DIMT1, DKC1, DMGDH, DROSHA, DSP, DUSP11, DUSP14, ECH1, EIF1B, EIF3C, EIF3E, EIF4E, EIF4E2, ELAVL4, ENOX1, ESRP2, EXOSC4, EXOSC9, FAM133B, FAU, FKBP3, GCN1, GEMIN5, GIGYF2, GNL3, GSPT1, GTPBP1, H1-2, H1-3, H1-4, HDGF, HELZ2, HLTF, HMGB1, HMGN5, HNRNPA0, HNRNPA1L2, HNRNPL, HNRNPR, HNRNPU, HOXB6, HSPA1A, HSPA1L, HSPG2, IGF2BP1, IGF2BP2, KNOP1, KRR1, L1TD1, LARP1B, LGALS1, LGALS3, LIN28A, LIN28B, LSM1, LSM14A, LSM2, LSM3, LYAR, MAK16, MBNL1, MBNL3, MEX3A, MEX3B, MFAP1, MKRN1, MOV10, MRPL1, MRPL10, MRPL13, MRPL15, MRPL20, MRPL22, MRPL32, MRPL4, MRPL40, MRPS21, MRPS28, MSI2, MTCL1, MYBBP1A, NAA38, NAP1L4, NELFE, NLRP11, NMD3, NOC3L, NOC4L, NOL10, NOL12, NOL6, NOMO1, NOMO3, NONO, NOVA1, NOVA2, NSA2, NUDT16L1, NUMA1, NUP42, PA2G4, PABPC3, PAPOLA, PARP12, PAXBP1, PCBP4, PCDHGA9, PCSK9, PEF1, PFN1, PHAX, PIN4, PLEC, POLR1F, POLR2G, POLR2K, POU5F1, PPAN, PPARGC1A, PPIH, PPP1R10, PRMT7, PRPF19, PRPF3, PRPF31, PRPF39, PRPF4, PRPF40B, PRPF8, PRRC2A, PTRH1, PURG, PUS7, RACK1, RAMAC, RAVER2, RBFOX1, RBFOX2, RBFOX3, RBM20, RBM22, RBM24, RBM25, RBM27, RBM38, RBM4, RBMS3, RBPMS, REPIN1, RIDA, RPL11, RPL13A, RPL15, RPL17, RPL21, RPL22L1, RPL23, RPL24, RPL26, RPL27, RPL27A, RPL30, RPL31, RPL35, RPL35A, RPL36A, RPL4, RPL5, RPL6, RPL7, RPLP0, RPP30, RPS10, RPS11, RPS15A, RPS18, RPS19BP1, RPS20, RPS21, RPS24, RPS27, RPS27A, RPS27L, RPS3A, RPS6, RPS7, RPS8, RPSA, RRP8, RSL1D1, RTCA, RTRAF, S100A16, SAFB, SAMD4B, SARNP, SCAF4, SCAF8, SCG3, SELENOH, SERPINH1, SF3A2, SLC16A3, SLC3A2, SLIRP, SMN1, SNRNP48, SNRPD1, SNRPD2, SNRPG, SNRPN, SNTB2, SPATS2L, SPTAN1, SREK1IP1, SRP19, SRPK3, SRRM3, SRRM4, SRSF1, SRSF11, SRSF12, SRSF8, SSBP3, STXBP1, SUGP2, SURF6, SYNE1, TAF15, TBCA, TCF20, TCOF1, TENT5A, TFAM, TFB2M, TFIP11, TFRC, THOC5, THRAP3, TNS1, TOP2A, TOP3B, TPT1, TRIM56, TRIM71, TRMT10A, TRMT10C, TRMT1L, TRPT1, TSEN34, TSEN54, TSFM, TUT1, TXNL4A, U2AF1, UBE2N, UBE2O, UNK, URB2, UTP20, UTP23, WBP11, WBP4, WDR3, WDR46, WDR77, WDR83, WT1, XIRP1, XRCC6, XRN1, YBX1, YBX3, YTHDC1, YTHDF1, YWHAE, ZC3H11A, ZC3H14, ZC3H4, ZC3H7A, ZCCHC17, ZFP36L2, ZMAT2, ZNF138, ZNF346, ZNF579, ZNFX1, ZRSR2, ZYX
Column: mmc10.xlsx-SARS-CoV-2_Severe-Unnamed_1
Caption: DASEs and 1327 negative correlations between 187 RBPs and 333 downregulated DASEs were observed (**Supplementary Table S4**)  Multimedia component 10

Genes (287): A1CF, ABCF1, ACIN1, AGO2, AKAP8, ALG13, ALKBH5, ARHGEF1, ATP5F1A, ATP5F1C, ATXN2, ATXN2L, BRIX1, BST2, C12orf43, C1orf35, C2orf15, CACTIN, CCDC12, CCDC137, CCDC9, CDK12, CDK13, CELF1, CELF4, CELF5, CELF6, CFAP65, CHD3, CHERP, CIRBP, CIRSR, CKAP4, CLK2, COL14A1, CORO1A, CPSF1, CPSF4, CPSF7, CSNK1E, CWC25, DCD, DCN, DDX17, DDX31, DDX5, DDX56, DDX6, DHX16, DIDO1, DNTTIP2, ECH1, EDF1, EEF1G, EEF2, EIF2AK2, EIF3G, EIF5A2, ELAVL2, ENOX1, ERH, ERI3, ESRP1, ESRP2, EXOSC4, FAM120C, FAM32A, FAM50A, FASTK, FBRSL1, FUBP3, GNL3L, GPATCH8, GPX4, GSPT2, H1-3, H1-5, H4C8, HDGF, HERC5, HMGB2, HMGCS2, HMGN5, HNRNPA0, HNRNPC, HNRNPCL1, HNRNPL, HOXB6, HSP90AA1, HSPA1A, HSPB1, IBA57, IFI16, IFIT2, IGF2BP1, IGF2BP2, ILF3, IMP3, INTS6, KCTD12, KMT2C, KNOP1, KRI1, L1TD1, LARP7, LGALS3, LIN28A, LIN28B, LSM2, LSM3, LSM7, LUC7L, MAGOH, MANF, MAZ, MBNL1, MBNL2, METTL16, MEX3A, MOV10, MRPL13, MRPL2, MRPL21, MRPL27, MRPL28, MRPL3, MRPL41, MRPL54, MRPS21, MRPS24, MRPS28, MYO18A, MYOD1, NAA38, NACA2, NELFE, NIP7, NOC4L, NOL12, NOMO3, NOP53, NOP9, NOSIP, NOVA1, NUDT16L1, NUSAP1, OASL, PABPC5, PARP12, PAXBP1, PCDHGA9, PCF11, PCSK9, PEG10, PELP1, PES1, PKN2, PLEC, POLR2H, POLR2I, POLR2J, POLR2L, POLRMT, POU5F1, PPARGC1A, PPIA, PPIG, PPIL2, PPP1R10, PQBP1, PRMT7, PRPF8, PRR3, PRRC2B, PSMC1, PSMD4, PSPC1, R3HDM1, RALY, RALYL, RAVER1, RAVER2, RBFOX1, RBFOX2, RBM10, RBM11, RBM20, RBM38, RBM4, RBM42, RBM46, RBM5, RCC2, REPIN1, REXO4, RNPS1, RPL21, RPL23, RPL24, RPL26, RPL28, RPL31, RPL36, RPL7, RPLP0, RPP25, RPS15, RPS17, RPS19, RPS19BP1, RPS25, RPS28, RPS7, RPS9, RRP9, RTRAF, S100A16, SAFB2, SARNP, SCG3, SF1, SF3B5, SF3B6, SFSWAP, SLC16A3, SLC3A2, SLIRP, SMG1, SNRNP200, SNRNP70, SNRPB, SNRPB2, SNRPD1, SNRPD2, SNRPG, SPATS2L, SPEN, SRP14, SRRM1, SRRM2, SRRM4, SRRT, SUB1, SYF2, TAF15, TBL3, TCEA1, TCF20, TFIP11, TNRC6A, TNRC6B, TOP3B, TPD52L2, TPI1, TRIM25, TRIM71, TRMT1, TRMT2A, TSEN2, TSFM, TUFM, TUT1, TUT4, TXN, U2AF2, UBC, UNK, USB1, WT1, XAB2, YBX2, YTHDC1, YTHDF3, YWHAE, ZC3H11A, ZC3H15, ZC3H4, ZFC3H1, ZFP36L1, ZFP36L2, ZFR, ZMAT2, ZNF579, ZNF598, ZNF622, ZRSR2, ZYX
Column: mmc10.xlsx-SARS-CoV-2_Mild-Unnamed_1
Caption: DASEs and 1327 negative correlations between 187 RBPs and 333 downregulated DASEs were observed (**Supplementary Table S4**)  Multimedia component 10

Genes (1190): A1CF, AATF, ABCF1, ABT1, ACAA2, ACIN1, ACTN1, ACTN4, ADAR, ADARB1, ADARB2, ADD1, ADK, AEN, AFF2, AGO1, AGO2, AGO3, AHNAK, AKAP1, AKAP8, AKAP8L, ALDH18A1, ALDH6A1, ALDOA, ALG13, ALYREF, ANKHD1, ANKRD17, ANP32A, ANP32B, ANXA7, APEH, APEX1, API5, APOBEC3B, APOBEC3C, APOBEC3F, AQR, ARCN1, ARF1, ARHGEF1, ARL6IP4, ASCC3, ASS1, ATP5F1A, ATP5F1C, ATXN2, ATXN2L, BAG4, BCAS2, BCCIP, BCLAF1, BICC1, BMS1, BOP1, BRDT, BRIX1, BST2, BTF3, BUD23, BUD31, BYSL, BZW1, BZW2, C11orf68, C12orf43, C19orf47, C1QBP, C1orf35, C1orf52, C2orf15, C4BPA, CACTIN, CANX, CAPRIN1, CASC3, CAST, CAVIN1, CCAR1, CCAR2, CCDC12, CCDC124, CCDC137, CCDC47, CCDC59, CCDC9, CCDC9B, CCT3, CCT4, CCT6A, CD2BP2, CDC5L, CDK11B, CDK12, CDK13, CDKN2A, CEBPZ, CELF1, CELF2, CELF3, CELF4, CELF5, CELF6, CFAP20, CFAP65, CGGBP1, CHCHD1, CHD2, CHD3, CHERP, CHLSN, CHTOP, CIRBP, CIRSR, CISD2, CLASRP, CLK1, CLK2, CLK3, CLK4, CLNS1A, CLP1, CLTC, CMSS1, CNN3, CNOT1, CNOT4, COA6, COL14A1, CPEB1, CPEB2, CPEB3, CPEB4, CPNE3, CPSF1, CPSF2, CPSF4, CPSF6, CPSF7, CRKL, CRNKL1, CS, CSDE1, CSNK1E, CSRP1, CSTF2, CSTF3, CTNNBL1, CWC15, CWC22, CWC27, DAP3, DARS1, DAZ2, DAZAP1, DBR1, DCAF13, DCD, DCN, DDX1, DDX10, DDX17, DDX18, DDX20, DDX21, DDX23, DDX27, DDX28, DDX39A, DDX39B, DDX3X, DDX42, DDX46, DDX47, DDX49, DDX5, DDX50, DDX51, DDX52, DDX54, DDX55, DDX56, DDX6, DEK, DHX15, DHX16, DHX29, DHX30, DHX32, DHX33, DHX34, DHX35, DHX36, DHX57, DHX8, DHX9, DIAPH1, DIDO1, DIMT1, DIS3, DKC1, DMGDH, DNAJC17, DNAJC2, DNAJC21, DNAJC8, DNM1, DNTTIP2, DROSHA, DSP, DUSP11, DUSP14, DUT, DYNC1H1, DYNC1LI1, EBNA1BP2, ECH1, EDF1, EEF1A1, EEF1G, EFTUD2, EIF1AX, EIF1B, EIF2AK2, EIF2D, EIF2S1, EIF2S2, EIF3A, EIF3C, EIF3CL, EIF3D, EIF3E, EIF3H, EIF3L, EIF4A1, EIF4A2, EIF4A3, EIF4B, EIF4E, EIF4E2, EIF4ENIF1, EIF4G1, EIF4G2, EIF4G3, EIF4H, EIF5, EIF5A, EIF5A2, EIF5B, ELAC2, ELAPOR1, ELAVL1, ELAVL2, ELAVL3, ELAVL4, EMG1, ENO1, ENOX1, ERAL1, ERH, ERI3, ESF1, ESRP1, ESRP2, ESS2, ETF1, EWSR1, EXOSC1, EXOSC10, EXOSC2, EXOSC4, EXOSC6, EXOSC9, EZR, FAM120A, FAM120C, FAM133B, FAM32A, FAM50A, FARSA, FARSB, FASN, FASTKD1, FASTKD2, FASTKD4, FASTKD5, FAU, FBLL1, FBRSL1, FCF1, FDPS, FIP1L1, FKBP3, FLNA, FLNB, FLYWCH2, FMR1, FNDC3A, FNDC3B, FSAF1, FUBP1, FUBP3, FUS, FXR1, FXR2, FYTTD1, G3BP1, G3BP2, GANAB, GAR1, GCN1, GDI2, GEMIN2, GEMIN5, GEMIN6, GEMIN7, GFM1, GIGYF2, GLRX3, GNL2, GNL3, GNL3L, GOLGB1, GOT2, GPATCH1, GPATCH4, GPATCH8, GRB2, GRSF1, GRWD1, GSPT1, GSPT2, GTF2E2, GTF2F1, GTF2F2, GTPBP1, GTPBP10, GTPBP4, H1-0, H1-2, H1-3, H1-4, H1-5, HARS2, HDAC2, HDGF, HEATR1, HEATR6, HELZ, HERC5, HEXIM1, HK2, HLTF, HMG20B, HMGB1, HMGB2, HMGCS2, HMGN2, HNRNPA1, HNRNPA1L2, HNRNPA2B1, HNRNPA3, HNRNPAB, HNRNPD, HNRNPDL, HNRNPF, HNRNPH1, HNRNPH2, HNRNPH3, HNRNPK, HNRNPL, HNRNPLL, HNRNPM, HNRNPR, HNRNPU, HNRNPUL1, HNRNPUL2, HOXB6, HSD17B10, HSP90AA1, HSP90AB1, HSP90B1, HSPA1B, HSPA1L, HSPA5, HSPA8, HSPA9, HSPB1, HSPE1, HSPG2, HTATSF1, HUWE1, IBA57, IFI16, IGF2BP1, IGF2BP2, ILF2, ILF3, IMMT, IMP3, IMP4, INTS6, IPO5, ISG20L2, ISY1, IVNS1ABP, JMJD6, JUN, KCTD12, KHDRBS1, KHDRBS2, KHDRBS3, KHSRP, KIF1C, KMT2C, KNOP1, KPNA2, KPNB1, KRI1, KRR1, KRT18, KTN1, KYAT3, LARP1, LARP1B, LARP4, LARP4B, LAS1L, LBR, LGALS1, LGALS3, LIN28A, LIN28B, LLPH, LRPPRC, LRRC47, LRRC59, LSG1, LSM1, LSM10, LSM14A, LSM14B, LSM2, LSM4, LSM5, LSM6, LSM7, LTA4H, LUC7L, LUC7L2, LUC7L3, MACF1, MAGOH, MAGOHB, MAK16, MANF, MAP3K20, MAP4, MAPRE1, MARK2, MATR3, MBNL1, MBNL2, MBNL3, MDH2, MDN1, MECP2, MEPCE, METAP2, METTL16, MEX3A, MEX3B, MEX3C, MEX3D, MFAP1, MKI67, MKRN1, MKRN2, MOV10, MPHOSPH10, MRM1, MRM3, MRPL1, MRPL10, MRPL11, MRPL13, MRPL14, MRPL15, MRPL19, MRPL2, MRPL20, MRPL21, MRPL27, MRPL28, MRPL3, MRPL32, MRPL39, MRPL4, MRPL40, MRPL41, MRPL42, MRPL44, MRPL45, MRPL54, MRPL9, MRPS11, MRPS12, MRPS14, MRPS15, MRPS18C, MRPS21, MRPS23, MRPS24, MRPS26, MRPS27, MRPS28, MRPS30, MRPS31, MRPS35, MRPS5, MRPS7, MRPS9, MRTO4, MSI1, MSI2, MTCL1, MTDH, MTERF1, MTHFSD, MTIF2, MTO1, MTPAP, MTREX, MYBBP1A, MYEF2, MYH9, MYO5A, NAA15, NAA38, NAF1, NAP1L1, NAP1L4, NASP, NAT10, NBPF10, NCBP1, NCBP2, NCBP3, NCOA5, NDUFV3, NFX1, NGDN, NGRN, NHP2, NIFK, NIP7, NKAP, NKRF, NLRP11, NMD3, NME1, NMT1, NOA1, NOC2L, NOC3L, NOC4L, NOL10, NOL11, NOL12, NOL3, NOL6, NOL7, NOL8, NOLC1, NOM1, NOMO1, NOMO3, NONO, NOP14, NOP16, NOP2, NOP53, NOP56, NOP58, NOSIP, NOVA1, NOVA2, NPM1, NPM3, NQO1, NSA2, NSRP1, NSUN2, NTPCR, NUCKS1, NUCLEOLIN, NUDT16L1, NUDT21, NUFIP2, NUMA1, NUP42, NUSAP1, NVL, NXF1, OASL, OLA1, OTUD4, P4HB, PA2G4, PABPC4, PABPN1, PAPOLA, PAPOLB, PARN, PARP1, PARP12, PATL1, PAXBP1, PCBP1, PCBP2, PCBP4, PCDHGA9, PCF11, PCSK9, PDAP1, PDCD11, PDCD7, PDIA3, PDIA4, PDIA6, PEBP1, PEG10, PELP1, PES1, PHAX, PHF5A, PHF6, PIN4, PKN2, PLEC, PLRG1, PNISR, PNN, PNO1, PNPT1, POLDIP3, POLR1E, POLR1F, POLR1G, POLR2A, POLR2B, POLR2C, POLR2D, POLR2E, POLR2F, POLR2G, POLR2H, POLR2I, POLR2J, POLR2L, POLRMT, POP7, POU5F1, PPAN, PPAN-P2RY11, PPARGC1A, PPHLN1, PPIA, PPIB, PPIE, PPIG, PPIH, PPIL1, PPIL2, PPIL3, PPIL4, PPP1CC, PPP1R10, PPP1R8, PPP1R9B, PPP2CA, PPP2R1A, PPP4R2, PPRC1, PPWD1, PQBP1, PRDX1, PRKDC, PRKRA, PRMT1, PRMT5, PRMT7, PRP4K, PRPF18, PRPF19, PRPF3, PRPF31, PRPF38A, PRPF38B, PRPF39, PRPF4, PRPF40A, PRPF40B, PRPF6, PRPF8, PRRC2B, PRRC2C, PSIP1, PSMC1, PSMD4, PSPC1, PTBP1, PTBP3, PTCD1, PTCD2, PTCD3, PTPN1, PTRH1, PUM1, PUM2, PUM3, PURA, PURB, PURG, PUS1, PUS7, PWP1, QKI, R3HDM1, R3HDM2, RACK1, RADX, RALY, RALYL, RAMAC, RAN, RARS2, RAVER1, RAVER2, RBBP6, RBFOX1, RBFOX3, RBM10, RBM11, RBM12, RBM12B, RBM14, RBM15, RBM15B, RBM17, RBM19, RBM20, RBM22, RBM23, RBM24, RBM25, RBM26, RBM27, RBM28, RBM3, RBM33, RBM34, RBM38, RBM39, RBM4, RBM41, RBM42, RBM45, RBM46, RBM47, RBM4B, RBM5, RBM6, RBM7, RBM8A, RBMS1, RBMS2, RBMS3, RBMX, RBMX2, RBMXL1, RBPMS, RC3H1, RC3H2, RCC1L, REPIN1, RIDA, RIMS1, RNPC3, RNPS1, ROCK2, RP9, RPF1, RPGR, RPL10, RPL10A, RPL11, RPL12, RPL13A, RPL14, RPL15, RPL17, RPL19, RPL21, RPL22, RPL23, RPL23A, RPL24, RPL26, RPL27, RPL27A, RPL28, RPL29, RPL3, RPL30, RPL31, RPL32, RPL35A, RPL36, RPL36A, RPL4, RPL5, RPL6, RPL7, RPL7L1, RPL8, RPLP0, RPN1, RPP25, RPP25L, RPP30, RPS10, RPS13, RPS15, RPS15A, RPS18, RPS19BP1, RPS2, RPS20, RPS21, RPS23, RPS24, RPS25, RPS26, RPS27, RPS27A, RPS27L, RPS3, RPS3A, RPS4X, RPS6, RPS7, RPS8, RPS9, RPSA, RPUSD3, RPUSD4, RRAGC, RRBP1, RRP1, RRP15, RRP1B, RRP36, RRP7A, RRP8, RRP9, RRS1, RSL1D1, RSRC1, RSRC2, RTCA, RTCB, RTF1, RTN4, RTRAF, S100A16, S100A4, SAFB, SAFB2, SAMD4A, SAMD4B, SAMSN1, SAP18, SART1, SART3, SBDS, SCAF1, SCAF11, SCAF4, SCAF8, SCG3, SCNM1, SDAD1, SEC23IP, SEC61A1, SEC61B, SEC63, SECISBP2, SELENOH, SERBP1, SERPINH1, SF1, SF3A1, SF3A2, SF3A3, SF3B1, SF3B2, SF3B4, SF3B5, SFPQ, SFSWAP, SLBP, SLC25A11, SLC25A5, SLC3A2, SLIRP, SLTM, SLU7, SLX9, SMC1A, SMG1, SMN1, SMNDC1, SMU1, SNIP1, SNRNP200, SNRNP25, SNRNP27, SNRNP40, SNRNP48, SNRNP70, SNRPA, SNRPA1, SNRPB2, SNRPC, SNRPD1, SNRPD3, SNRPE, SNRPF, SNRPG, SNRPN, SNU13, SNW1, SON, SORBS2, SPATS2, SPATS2L, SPEN, SPOUT1, SREK1, SREK1IP1, SRFBP1, SRP19, SRP54, SRP68, SRP72, SRPK1, SRPK2, SRPK3, SRPRA, SRRM1, SRRM2, SRRM3, SRRM4, SRRT, SRSF1, SRSF10, SRSF11, SRSF12, SRSF2, SRSF3, SRSF4, SRSF5, SRSF6, SRSF7, SRSF8, SRSF9, SSBP1, SSR1, SSRP1, STAU1, STAU2, STIP1, STRAP, STRBP, SUB1, SUCLG1, SUGP1, SUGP2, SUMO1, SUPT16H, SUPT5H, SUPT6H, SYF2, SYNCRIP, TACO1, TAF15, TAGLN2, TARDBP, TASOR, TBCA, TBL2, TBL3, TCEA1, TCERG1, TCF20, TCF25, TCOF1, TCP1, TDRD3, TEFM, TENT4B, TENT5A, TES, TEX10, TFAM, TFB1M, TFB2M, TFIP11, TFRC, TGS1, THOC1, THOC2, THOC3, THOC5, THOC6, THOC7, THRAP3, THUMPD1, TIA1, TIAL1, TMA16, TNPO1, TNRC6A, TNRC6B, TNS1, TOP1, TOP2A, TOP3B, TPD52L2, TPI1, TPR, TPT1, TRA2A, TRA2B, TRIM25, TRIM56, TRIP6, TRMT1, TRMT10A, TRMT10C, TRMT1L, TRMT2A, TRMT6, TRNAU1AP, TRPT1, TRUB2, TSEN2, TSEN34, TSEN54, TSFM, TSLIG3A, TSLIG3B, TSNAX, TSR1, TTF2, TUBB, TUFM, TUT1, TUT4, TUT7, TWF2, TXN, TXNL4A, TXNL4B, U2AF1, U2AF1L4, U2AF2, U2SURP, UBA1, UBAP2, UBAP2L, UBC, UBE2D1, UBE2I, UBE2N, UBE2O, UBFD1, UBTF, UCHL5, UNK, UPF1, UPF3B, URB1, URB2, USB1, USO1, USP10, USP36, USP39, UTP11, UTP14A, UTP15, UTP18, UTP20, UTP23, UTP25, UTP3, UTP4, UTP6, VCP, VIRMA, WBP11, WBP4, WDR25, WDR3, WDR33, WDR36, WDR43, WDR46, WDR6, WDR75, WDR77, WDR83, WT1, WTAP, XAB2, XIRP1, XPO1, XPO5, XRCC5, XRCC6, XRN1, XRN2, YARS1, YARS2, YBX1, YBX3, YJU2, YLPM1, YTHDC1, YTHDC2, YTHDF1, YTHDF2, YTHDF3, YWHAE, YWHAG, YWHAZ, ZBTB11, ZC3H10, ZC3H11A, ZC3H13, ZC3H14, ZC3H15, ZC3H18, ZC3H4, ZC3H7A, ZC3H7B, ZC3H8, ZC3HAV1, ZCCHC17, ZCCHC24, ZCCHC3, ZCCHC7, ZCCHC8, ZCCHC9, ZCRB1, ZFC3H1, ZFP36, ZFP36L1, ZFP36L2, ZFR, ZMAT2, ZMAT3, ZMAT5, ZNF106, ZNF138, ZNF207, ZNF326, ZNF346, ZNF579, ZNF598, ZNF622, ZNF638, ZNF768, ZNFX1, ZNHIT6, ZRANB2, ZRSR2
Column: mmc10.xlsx-bacterial-Unnamed_1
Caption: DASEs and 1327 negative correlations between 187 RBPs and 333 downregulated DASEs were observed (**Supplementary Table S4**)  Multimedia component 10

Genes (326): A1CF, ACIN1, ACTN4, ADK, AFF2, AGO2, ALDH6A1, ANKHD1, ANP32A, AQR, ARF1, ASS1, ATP5F1C, ATXN2, ATXN2L, BAG4, BICC1, BRDT, BRIX1, BZW2, C11orf68, C12orf43, C19orf47, C2orf15, CCAR1, CDKN2A, CELF4, CELF5, CFAP65, CHCHD1, CHD2, CHTOP, CLASRP, CLK3, CNN3, COA6, COL14A1, CPEB1, CPEB3, CPEB4, CPSF1, DBR1, DCAF13, DCD, DCN, DDX1, DDX10, DDX23, DDX39A, DDX55, DDX56, DEK, DHX57, DIDO1, DMGDH, DNAJC17, DNAJC21, DNTTIP2, DROSHA, DUS3L, DUSP14, DZIP3, EBNA1BP2, ECH1, EIF1, EIF2S1, EIF4A1, EIF4E, EIF5A2, ELAVL2, ELAVL3, ELAVL4, EMG1, ENOX1, EPPK1, ERH, ESF1, ESRP1, ESRP2, EXOSC2, EXOSC6, FAM120C, FAM133B, FASTKD1, FASTKD3, FBLL1, FCF1, FSCN1, FUBP3, FXR1, FYTTD1, G3BP2, GEMIN2, GEMIN6, GFM1, GLRX3, GTF2E2, GTPBP1, GTPBP10, H1-3, H1-4, H1-5, HDGF, HEATR1, HELZ, HEXIM1, HLTF, HMGB3, HMGCS2, HMGN2, HMGN5, HNRNPLL, HSPA1A, HSPG2, IBA57, IFIT5, IGF2BP1, IGF2BP3, IMP3, INTS6, ISY1, KHDRBS2, KHDRBS3, KNOP1, KPNA2, KYAT3, LIN28A, LIN28B, LSG1, LSM2, LSM5, LSM6, MACF1, MAGOHB, MANF, MAP3K20, MCAT, MDN1, MEX3A, MEX3B, MEX3D, MRPL1, MRPL13, MRPL19, MRPL2, MRPL27, MRPL32, MRPL4, MRPL42, MRPL44, MRPS11, MRPS18C, MRPS23, MRPS30, MSI1, MSI2, MTCL1, MTERF1, MTO1, MTPAP, MYEF2, MYO5A, MYOD1, NAA38, NACA2, NAF1, NBPF10, NELFE, NKAP, NLRP11, NMD3, NOL3, NOMO1, NOP2, NOP56, NOP58, NOVA1, NOVA2, NUCKS1, NUP42, NUSAP1, NVL, PABPC3, PABPC4L, PAK1IP1, PCDHGA9, PCF11, PDAP1, PEF1, PHF5A, PHF6, PIN4, PNO1, PNPT1, POLR1G, POLR2D, POLR2E, POLR2I, POLR2K, PPARGC1A, PPIL2, PPIL3, PPIL4, PPP4R2, PRKRA, PRPF39, PRPF40A, PRPF40B, PSPC1, PTBP2, PTCD2, PTCD3, PTRH1, PURA, PUS1, PUS7, RACK1, RALY, RALYL, RBFOX1, RBFOX3, RBM10, RBM14, RBM15, RBM20, RBM27, RBM34, RBM41, RBM45, RBM46, RBMS3, RBPMS, RDX, RIDA, RPF2, RPL17, RPL36A, RPP30, RPS27L, RPS28, RPUSD2, RRAGC, RRP15, RSRC1, SAMD4A, SARNP, SCAF1, SEC61A1, SEC61B, SEC63, SECISBP2, SELENOH, SLC25A11, SLC25A5, SLX9, SMN1, SMNDC1, SNIP1, SNRNP48, SNRPB, SNRPB2, SNRPC, SNTB2, SORBS2, SPATS2, SPEN, SREK1, SREK1IP1, SRFBP1, SRRM3, SRRM4, SRSF12, SSB, STRBP, SUGP2, SUPT16H, SUPV3L1, SURF2, SURF6, TBL3, TCF20, TEFM, TEX10, TFB1M, TFB2M, THOC2, THOC7, THUMPD1, TPD52L2, TPT1, TRIM71, TRMT10A, TRPT1, TSEN54, TSFM, TSNAX, TUT4, TXNL4B, UBE2L3, UCHL5, USP39, UTP11, UTP14A, UTP15, UTP20, UTP4, WBP4, WDR3, WDR36, WDR43, WDR77, WDR83, WT1, XPO5, YTHDC2, YWHAE, ZC3H11A, ZC3H14, ZC3H7A, ZC3H8, ZCCHC9, ZFC3H1, ZMAT3, ZMAT5, ZNF326, ZNF598
Column: mmc10.xlsx-CoV-other-Unnamed_1
Caption: DASEs and 1327 negative correlations between 187 RBPs and 333 downregulated DASEs were observed (**Supplementary Table S4**)  Multimedia component 10

Genes (732): A1CF, AATF, ABCF1, ACTB, ACTN4, ADARB1, ADARB2, ADK, AFF2, AGO1, AGO2, AHNAK, AKAP1, AKAP8, ALDH18A1, ALDH6A1, ALG13, ALKBH5, ANKRD17, ANP32A, ANP32B, ANXA11, ANXA2, ANXA7, APEH, APEX1, APOBEC3C, APOBEC3H, AQR, ARCN1, ARF1, ARL6IP4, ASS1, ATP5F1A, ATP5F1C, ATXN2, ATXN2L, BAG4, BCLAF1, BICC1, BMS1, BOP1, BRDT, BRIX1, BST2, BTF3, C11orf68, C12orf43, C19orf47, C1orf35, C2orf15, C4BPA, CACTIN, CALR, CAPRIN1, CAVIN1, CCAR1, CCDC137, CCDC59, CCDC86, CCDC9, CCDC9B, CCT4, CDC5L, CDK13, CDKN2A, CELF1, CELF5, CELF6, CFAP65, CHD2, CHD3, CHERP, CIRSR, CLASRP, CLK1, CLK2, CLK4, CLNS1A, CLP1, CNBP, CNN3, CNOT1, COL14A1, CPEB1, CPEB2, CPEB3, CPEB4, CPSF3, CPSF4, CRNKL1, CS, CSDE1, CSNK1E, CSRP1, CSTB, CSTF1, CSTF3, CTNNBL1, CWC15, CWC25, DAP3, DARS1, DAZAP1, DBR1, DCD, DDX10, DDX24, DDX27, DDX31, DDX39A, DDX41, DDX46, DDX47, DDX49, DDX50, DDX51, DDX54, DDX55, DHX16, DHX30, DHX36, DHX38, DHX9, DIAPH1, DIDO1, DMGDH, DNAJC2, DNM1, DNTTIP2, DROSHA, DUS3L, DUSP14, DUT, DYNC1H1, DZIP3, EBNA1BP2, ECH1, EDF1, EEF1A1, EEF1G, EEF2, EFTUD2, EIF2D, EIF2S1, EIF3A, EIF3CL, EIF3D, EIF3E, EIF3G, EIF3H, EIF4A1, EIF4A2, EIF4A3, EIF4B, EIF4E2, EIF4G2, EIF4G3, EIF4H, EIF5A, EIF5A2, EIF5B, ELAC2, ELAVL1, ELAVL2, ELAVL3, ELAVL4, EMG1, ENO1, ENOX1, EPPK1, ERAL1, ERH, ERI3, ESF1, ESRP1, ETF1, EXOSC1, EXOSC10, EXOSC2, EXOSC6, EZR, FAM133B, FAM50A, FARSA, FASN, FASTK, FASTKD2, FASTKD4, FAU, FBL, FBLL1, FDPS, FIP1L1, FKBP3, FKBP4, FLNB, FLYWCH2, FMR1, FRG1, FUBP1, FXR2, GANAB, GAR1, GCN1, GEMIN2, GEMIN5, GEMIN8, GIGYF2, GNL3, GOT2, GPATCH4, GPATCH8, GRN, GRSF1, GRWD1, GTF2F1, GTPBP1, GTPBP10, GTPBP4, H1-0, H1-3, H1-4, H1-5, H4C8, HADHB, HARS2, HDGF, HEATR1, HEATR6, HELZ2, HERC5, HK2, HLTF, HMG20B, HMGB1, HMGN2, HNRNPA1, HNRNPA3, HNRNPAB, HNRNPC, HNRNPD, HNRNPH1, HNRNPL, HNRNPLL, HNRNPM, HNRNPR, HNRNPU, HNRNPUL2, HSP90AB1, HSPA1A, HSPA1B, HSPA1L, HSPA9, HSPB1, HUWE1, IFI16, IGF2BP1, IGF2BP2, IGF2BP3, ILF3, IMP3, IMP4, KCTD12, KHDRBS2, KHDRBS3, KIF1C, KMT2C, KRI1, KRR1, KRT18, KYAT3, L1TD1, LARP1B, LARP4, LARP7, LAS1L, LIN28A, LIN28B, LRRC47, LRRC59, LSG1, LSM1, LSM14A, LSM14B, LSM2, LSM3, LSM5, LSM7, LUC7L, LUC7L2, LUC7L3, LYAR, MAGOH, MANF, MAP4, MAPRE1, MAZ, MBNL1, MBNL2, MCAT, MDH2, MDN1, MEPCE, METAP2, METTL16, MEX3A, MEX3B, MEX3C, MKRN1, MOV10, MPHOSPH10, MRM1, MRM3, MRPL1, MRPL13, MRPL21, MRPL22, MRPL27, MRPL28, MRPL3, MRPL32, MRPL37, MRPL4, MRPL40, MRPL41, MRPL42, MRPL43, MRPS12, MRPS18C, MRPS21, MRPS23, MRPS24, MRPS27, MRPS28, MRPS5, MRTO4, MSI1, MSI2, MTCL1, MTHFSD, MTO1, MYBBP1A, MYEF2, MYH9, MYO5A, NACA2, NAF1, NAP1L1, NAP1L4, NAT10, NCOA5, NDUFV3, NELFE, NGDN, NIFK, NKRF, NLRP11, NMT1, NOC2L, NOC4L, NOL12, NOLC1, NOMO2, NOMO3, NONO, NOP14, NOP2, NOP53, NOP56, NOP58, NOSIP, NOVA1, NOVA2, NPM1, NSUN5, NUCLEOLIN, NUMA1, NVL, OASL, OTUD4, P4HB, PA2G4, PABPC1, PABPC4, PABPC4L, PAPOLB, PARP1, PATL1, PAXBP1, PCBP2, PCBP3, PCBP4, PCDHGA9, PDCD11, PDCD7, PEBP1, PEG10, PELP1, PES1, PFN1, PHF5A, PHF6, PIN4, PKN2, PLEC, PLRG1, PNISR, PNN, POLDIP3, POLR2A, POLR2D, POLR2F, POLR2H, POLR2I, POLR2K, POLRMT, POU5F1, PPAN-P2RY11, PPARGC1A, PPIA, PPIG, PPIH, PPIL1, PPP1R10, PPRC1, PPWD1, PRDX1, PRKDC, PRKRA, PRMT1, PRMT7, PRPF19, PRPF3, PRPF31, PRPF38A, PRPF38B, PRPF39, PRPF8, PRRC2A, PRRC2C, PSIP1, PTCD3, PTRH1, PUM1, PUM3, PURA, PURB, PUS1, PWP1, QKI, R3HDM1, R3HDM2, RACK1, RADX, RALY, RALYL, RAN, RARS2, RAVER1, RAVER2, RBFOX1, RBFOX2, RBM11, RBM12, RBM14, RBM15B, RBM17, RBM19, RBM20, RBM23, RBM25, RBM26, RBM27, RBM33, RBM34, RBM39, RBM41, RBM45, RBM46, RBM7, RBMS3, RBMX, RBPMS2, RCC1L, RDX, REXO4, RIDA, RIMS1, RNPS1, RP9, RPF2, RPL10A, RPL11, RPL12, RPL13, RPL13A, RPL15, RPL17, RPL21, RPL22, RPL22L1, RPL23, RPL24, RPL26, RPL27, RPL27A, RPL3, RPL30, RPL31, RPL32, RPL35, RPL35A, RPL36, RPL37A, RPL5, RPL6, RPL7, RPLP0, RPN1, RPP25, RPS10, RPS11, RPS12, RPS13, RPS14, RPS15A, RPS16, RPS17, RPS18, RPS2, RPS20, RPS21, RPS23, RPS24, RPS25, RPS26, RPS27, RPS27A, RPS27L, RPS3, RPS3A, RPS5, RPS6, RPS7, RPS8, RPS9, RPSA, RPUSD2, RPUSD3, RRBP1, RRP1, RRP1B, RRP36, RRP8, RRP9, RRS1, RSRC1, RTCB, RTF1, RTRAF, S100A16, SAMD4A, SARNP, SART1, SART3, SCAF4, SCG3, SEC61A1, SECISBP2, SECISBP2L, SELENOH, SERBP1, SERPINH1, SF3B3, SF3B6, SFPQ, SLC16A3, SLC25A11, SLC25A5, SLC3A2, SLIRP, SLX9, SMC1A, SMG1, SMN1, SMNDC1, SND1, SNIP1, SNRNP200, SNRNP25, SNRNP35, SNRNP70, SNRPA, SNRPB, SNRPD1, SNRPD2, SNRPD3, SNRPE, SNRPG, SNRPN, SNU13, SORBS2, SPATS2, SPATS2L, SPOUT1, SPTAN1, SPTBN1, SREK1, SRP14, SRP68, SRPK3, SRRM1, SRRM2, SRRM3, SRRM4, SRRT, SRSF11, SRSF12, SRSF2, SRSF3, SRSF5, SRSF6, SRSF7, SRSF8, SSBP3, SSRP1, STRBP, STXBP1, SUB1, SUGP2, SUMO1, SUMO2, SUPT16H, SUPT6H, SYNCRIP, TAF15, TARDBP, TBCA, TBL2, TBL3, TCF20, TCF25, TCOF1, TCP1, TDRD3, TFB2M, TFRC, TGS1, THOC2, THOC3, THOC6, TIAL1, TNS1, TOP1, TOP2A, TPI1, TPT1, TRAP1, TRIM25, TRIM28, TRIM71, TRIP6, TRMT1, TRMT2A, TRNAU1AP, TRUB2, TSEN2, TSEN34, TSEN54, TSFM, TSR1, TUFM, TUT4, TXN, U2AF1L4, U2AF2, UBC, UBE2D1, UBTF, UNK, UPF1, UPF3B, URB1, USP36, UTP14A, UTP15, UTP20, UTP25, VCP, VIRMA, WBP11, WDR25, WDR33, WDR43, WDR46, WDR6, WDR77, WDR83, WT1, XAB2, XIRP1, XPO5, XRCC5, XRCC6, XRN2, YARS1, YARS2, YJU2, YLPM1, YTHDC1, YTHDC2, YTHDF1, YWHAE, YWHAG, YWHAH, ZC3H11A, ZC3H15, ZC3H7B, ZC3H8, ZCCHC8, ZFC3H1, ZFP36, ZMAT5, ZNF106, ZNF138, ZNF579, ZNF622, ZNF638, ZRANB2, ZRSR2, ZYX
Column: mmc10.xlsx-influenza-Unnamed_1
Caption: DASEs and 1327 negative correlations between 187 RBPs and 333 downregulated DASEs were observed (**Supplementary Table S4**)  Multimedia component 10

Paper: PMC9854207 (part 3 of 5)
